Gene lists read by software from the paper's tables and supplementary files (Rummagene). Names were converted to human gene symbols, whatever the organism studied; row order is not kept.

Genes (8): C6, C3, SLC25A5, CD1A, C4A, CD4, C2, C5
Column: rspb20171089supp3.xls-fitness_of_evolved_populations-Evolved_population
Caption: Data

Paper: PMC5543229
